Paper: PMC9918244
Gene lists read by software from the paper's tables and supplementary files (Rummagene). Names were converted to human gene symbols, whatever the organism studied; row order is not kept.

Column: jcm-12-01046.nxml--Gene_Deafness
Genes (13): GJB2, GJB6, KCNQ1, LHFPL5, MSRB3, OTOF, PJVK, SLC17A8, STRC, TMC1, USH1C, USH1G, WHRN
